Paper: PMC4448788
Gene lists read by software from the paper's tables and supplementary files (Rummagene). Names were converted to human gene symbols, whatever the organism studied; row order is not kept.

Column: rsos140386supp1.pdf-16-C3; rsos140386supp1.pdf-18-C3; rsos140386supp1.pdf-20-C3; rsos140386supp1.pdf-22-C3; rsos140386supp1.pdf-24-C3
Caption: ESM for opsins of surface & subterranean diving beetles
Genes (8): C12orf57 C4A SUPT20H C9 C7 C5 PLAC8 C6
